Source: Rummagene, which extracts columns of genes from supplementary tables. Genes are given as human symbols even where the study used another organism, and not in the table's order.

Genes (2000): AATF, ABCE1, ABL1, ABRAXAS1, ABT1, ACD, ACHE, ACKR3, ACSF2, ACTC1, ACTL6A, ACTR5, ACTR8, ACVRL1, ADCYAP1, ADCYAP1R1, ADIPOQ, ADRA1D, ADRA2A, AEN, AGO1, AGO2, AGO3, AGO4, AICDA, AIFM1, ALKBH1, ALKBH2, ALKBH3, ALKBH7, ALKBH8, ALYREF, ANAPC1, ANAPC10, ANAPC11, ANAPC13, ANAPC15, ANAPC16, ANAPC2, ANAPC4, ANAPC5, ANAPC7, ANG, ANGEL1, ANGEL2, ANGPT1, ANGPT2, ANGPT4, ANGPTL1, ANGPTL2, ANGPTL3, ANGPTL4, ANGPTL5, ANGPTL6, ANGPTL7, ANKRD1, ANKRD10, ANKRD11, ANKRD12, ANKRD13A, ANKRD13B, ANKRD13C, ANKRD13D, ANKRD16, ANKRD17, ANKRD18A, ANKRD18B, ANXA1, ANXA10, ANXA11, ANXA13, ANXA3, AP5S1, AP5Z1, APAF1, APBB1, APBB1IP, APC, APC2, APCDD1, APCDD1L, APCS, APEX1, APEX2, APLF, APOBEC1, APOBEC2, APOBEC3A, APOBEC3A_B, APOBEC3C, APOBEC3D, APOBEC3F, APOBEC3G, APOBEC3H, APOLD1, APTX, AREG, ARID3A, ARID3B, ARID3C, ARPP21, ARRB2, ASCC1, ASCC2, ASCC3, ASF1A, ASH2L, ASTE1, ASZ1, ATAD5, ATF1, ATF2, ATF7IP, ATF7IP2, ATM, ATMIN, ATP23, ATP5IF1, ATR, ATRAID, ATRIP, ATRN, ATRNL1, ATRX, ATXN3, ATXN3L, AXIN2, AZGP1, BABAM1, BABAM2, BACH1, BAD, BAG6, BAK1, BANF1, BANF2, BARD1, BATF, BATF2, BATF3, BAX, BAZ1A, BAZ1B, BAZ2A, BBC3, BCCIP, BCL11B, BCL2, BCL2A1, BCL2L1, BCL2L10, BCL2L11, BCL2L12, BCL2L13, BCL2L14, BCL2L15, BCL2L2, BCL2L2-PABPN1, BCL3, BCL6, BCL6B, BCLAF1, BICDL1, BICDL2, BID, BIRC5, BIVM-ERCC5, BLM, BLMH, BLTP3A, BLTP3B, BMP4, BMP5, BMP6, BMPR2, BOK, BOP1, BRAT1, BRCA1, BRCA2, BRCC3, BRD4, BRIP1, BRSK1, BTAF1, BTG2, C1QTNF1, C1QTNF2, C1QTNF3, C1QTNF4, C1QTNF5, C1QTNF6, C1QTNF7, C1QTNF8, C1QTNF9, C1QTNF9B, C3AR1, CACYBP, CALR, CALR3, CAMTA1, CAMTA2, CARMIL2, CASKIN1, CASKIN2, CASP14, CASP2, CASP3, CASP9, CASZ1, CAVIN3, CBS, CBX8, CCAR2, CCDC13, CCDC134, CCDC136, CCDC137, CCDC138, CCDC34, CCDC42, CCDC6, CCDC60, CCDC61, CCDC62, CCDC63, CCDC66, CCDC68, CCDC69, CCDC7, CCDC70, CCDC71, CCDC71L, CCDC73, CCDC74A, CCDC74B, CCDC77, CCDC78, CCDC88A, CCL2, CCL20, CCL21, CCL22, CCL23, CCL24, CCL25, CCL26, CCL27, CCL28, CCN2, CCNA2, CCNB1IP1, CCND1, CCNE1, CCNE2, CCNH, CCNK, CCNO, CD28, CD40, CD40LG, CD44, CD74, CDAN1, CDC14B, CDC25A, CDC25C, CDC34, CDC42, CDC42BPA, CDC42BPB, CDC42BPG, CDC42EP1, CDC42EP2, CDC42EP3, CDC42EP4, CDC42EP5, CDC42SE1, CDC42SE2, CDC45, CDC5L, CDC6, CDC7, CDC73, CDCA5, CDCP2, CDIP1, CDK1, CDK10, CDK11A, CDK11B, CDK12, CDK13, CDK14, CDK15, CDK16, CDK17, CDK18, CDK19, CDK2, CDK20, CDK2AP1, CDK2AP2, CDK5RAP3, CDK7, CDK9, CDKN1A, CDKN1B, CDKN2A, CDKN2AIP, CDKN2D, CDT1, CEBPG, CECR2, CENPF, CENPS-CORT, CEP164, CEP63, CERS1, CETN2, CFAP73, CGNL1, CHAF1A, CHAF1B, CHCHD2, CHCHD5, CHCHD6, CHD1L, CHD2, CHD5, CHEK1, CHEK2, CHIC1, CHRAC1, CHRNA4, CHTF18, CHTF8, CIB1, CIDEA, CIDEB, CINP, CIZ1, CLCF1, CLOCK, CLP1, CLSPN, CLU, CLUH, CLUL1, CNOT1, CNOT10, CNOT11, CNOT12, CNOT2, CNOT6, CNOT6L, CNOT7, CNOT8, CNTD1, COP1, CPSF1, CPSF2, CPSF3, CRADD, CRIP1, CRIPTO, CRLF1, CRLF2, CRLF3, CRY1, CRY2, CSF2, CSF2RA, CSF2RB, CSNK1D, CSNK1E, CST3, CSTF1, CSTF2, CSTF2T, CSTF3, CTC1, CTCF, CTCFL, CTDP1, CTLA4, CTNNB1, CUL4A, CUL4B, CXCL12, CXCL8, CYCS, DAB2IP, DACH1, DBF4, DBF4B, DBR1, DCAF1, DCLRE1A, DCLRE1B, DCLRE1C, DCP1B, DCP2, DCPH1, DDB1, DDB2, DDIAS, DDIT3, DDIT4, DDIT4L, DDTL, DDX1, DDX10, DDX11, DDX17, DDX18, DDX19A, DDX19B, DDX39A, DDX39B, DDX5, DDX50, DDX51, DDX52, DDX53, DDX54, DDX55, DDX56, DDX59, DEK, DEUP1, DFFA, DFFB, DGCR8, DGKZ, DHX36, DICER1, DIS3, DIS3L, DIS3L2, DISP3, DKC1, DMAP1, DMC1, DNA2, DNAAF5, DNAJA1, DNAJA3, DNAJC2, DNAJC21, DNAJC22, DNAJC24, DNAJC25, DNAJC25-GNG10, DNAJC27, DNAJC28, DNASE1, DNASE1L1, DNASE1L2, DNASE1L3, DNASE2, DNASE2B, DNMT1, DNMT3A, DNMT3B, DNMT3L, DNTT, DNTTIP1, DNTTIP2, DPPA3, DRC2, DRC7, DROSHA, DSCC1, DTD1, DTL, DTX3L, DUSP1, DUSP10, DUSP11, DUSP12, DUSP14, DUSP15, DUSP16, DUSP18, DUSP19, DUSP28, DUSP3, DUSP7, DUT, DXO, DYRK1A, DYRK2, E2F1, E2F7, E2F8, E4F1, EDIL3, EEF1E1, EEPD1, EGF, EGFL6, EGFL7, EGFL8, EGFLAM, EGFR, EGLN3, EHMT1, EHMT2, EID3, ELAC1, ELAC2, ELL3, EME1, EME2, EMSY, ENDOD1, ENDOG, ENDOU, ENDOV, ENPP1, ENPP2, ENPP3, ENPP7, EP300, EPC2, EPHA2, EPHB1, EPHB2, EPHB3, EPHB4, EPHB6, EPO, EPOR, ERCC1, ERCC2, ERCC3, ERCC4, ERCC5, ERCC6, ERCC6L, ERCC6L2, ERCC8, EREG, ERI1, ERI2, ERI3, ERN1, ERN2, ESCO1, ESCO2, EXD1, EXD2, EXD3, EXO1, EXO5, EXOG, EXOSC1, EXOSC10, EXOSC2, EXOSC3, EXOSC4, EXOSC5, EXOSC6, EXOSC7, EXOSC8, EXOSC9, EYA1, EYA2, EYA3, EYA4, EZH2, FAAP100, FAAP20, FAAP24, FAM111A, FAN1, FANCA, FANCB, FANCC, FANCD2, FANCD2OS, FANCE, FANCF, FANCG, FANCI, FANCL, FANCM, FBH1, FBXO31, FBXO4, FBXO40, FBXO41, FBXO42, FBXO43, FBXO44, FBXO45, FBXO46, FBXO47, FBXO48, FBXO6, FBXW7, FEM1B, FEN1, FGF10, FGFR4, FHIT, FIGN, FIGNL1, FIGNL2, FKBP6, FMN2, FNIP2, FOS, FOSB, FOSL1, FOSL2, FOXL2, FOXM1, FOXN3, FOXO1, FOXO3, FOXO4, FOXP1, FOXP3, FRRS1, FRRS1L, FSHR, FTO, FYRD1, FZR1, G3BP1, GABRE, GADD45A, GATAD2A, GATAD2B, GATM, GDF2, GEN1, GGN, GGNBP2, GIGYF2, GIN1, GINS1, GINS2, GINS3, GINS4, GJA1, GJA10, GLI1, GLI2, GLRX2, GMCL1, GML, GMNC, GMNN, GNAS, GNL1, GPER1, GPHB5, GRB2, GREM1, GRHL2, GSK3A, GSK3B, GSTK1, GTF2H1, GTF2H2, GTF2H2C, GTF2H2C_2, GTF2H3, GTF2H4, GTF2H5, GTPBP4, GTSE1, GZMA, H1-0, H1-7, H1-8, H2AC25, H2AX, H2BC1, H3-3A, H3-4, H3C1, H3C15, H4C1, HARBI1, HBEGF, HCRT, HCRTR1, HCRTR2, HEATR1, HEATR3, HEATR4, HEATR5A, HEATR5B, HEATR6, HELB, HELLS, HELQ, HEMK1, HFM1, HGF, HGFAC, HIBADH, HIC1, HINFP, HIPK1, HIPK2, HLTF, HMGA1, HMGA2, HMGB1, HMGB2, HMGB3, HMGN1, HMOX1, HORMAD1, HRAS, HSPA1A, HSPA5, HSPD1, HTRA2, HUS1, HUS1B, HUWE1, ID3, IER3, IER3IP1, IFI16, IFNG, IFNGR1, IFNGR2, IFT38, IGF1, IGF1R, IGFBP4, IGHMBP2, IKBKB, IKBKE, IKBKG, IL10, IL10RA, IL10RB, IL2, IL20, IL20RA, IL20RB, IL21, IL21R, IL22, IL22RA1, IL22RA2, IL23A, IL23R, IL24, IL25, IL26, IL27, IL27RA, IL2RA, IL2RB, IL2RG, IL3, IL31, IL31RA, IL32, IL33, IL34, IL36A, IL36B, IL36G, IL36RN, IL37, IL3RA, IL4, IL4I1, IL4R, IL6, IL6R, IL6ST, IL7R, IMMP2L, IMPG1, IMPG2, INF2, ING2, ING4, ING5, INIP, INO80, INO80B, INO80C, INO80D, INO80E, INPP5K, INS, INS-IGF2, INSC, INSIG1, INSIG2, INSL3, INSL4, INSL5, INSL6, INSM1, INSM2, INSR, INSRR, INTS11, INTS3, INTS7, IRF3, IRF7, ISG15, ISG20, ISG20L2, ITPR1, ITPR2, ITPR3, ITPRIP, ITPRIPL1, ITPRIPL2, ITSN1, ITSN2, JADE1, JADE2, JADE3, JAML, JMY, JUN, JUNB, JUND, KASH5, KAT5, KAT7, KCNK2, KCTD13, KDM1A, KDM1B, KDM2A, KGD4, KIDINS220, KIF22, KIN, KITLG, KIZ, KLF4, KLHDC3, KMT2A, KMT2E, KMT5A, KPNA1, KPNA2, KPNB1, KRABD2, KREMEN1, LAMTOR1, LAMTOR2, LAMTOR3, LAMTOR4, LAMTOR5, LDLRAD1, LEF1, LIG1, LIG3, LIG4, LIN9, LINS1, LMTK2, LONP1, LRIF1, LRWD1, LYN, LYNX1, MACROD1, MACROD2, MAD2L2, MAEL, MAP1S, MAP2K6, MAP3K20, MAPK1, MAPK10, MAPK11, MAPK12, MAPK13, MAPK14, MAPK15, MAPK1IP1L, MAPK3, MAPKAPK2, MARF1, MAS1, MAS1L, MASTL, MATR3, MBD1, MBD3, MBD3L1, MBD3L2, MBD3L3, MBD3L4, MBD3L5, MBD4, MC1R, MCIDAS, MCL1, MCM10, MCM2, MCM3, MCM3AP, MCM4, MCM5, MCM6, MCM7, MCM8, MCM9, MCMBP, MCMDC2, MCRS1, MCTS1, MDC1, MDM2, MDM4, MEGF10, MEGF11, MEGF6, MEGF8, MEGF9, MEIOB, MEN1, MGME1, MGMT, MICA, MICAL1, MICAL2, MICAL3, MICALL1, MICALL2, MIER3, MIF, MIF4GD, MIS18A, MKI67, MLH1, MLH3, MMS19, MMS22L, MNAT1, MND1, MNDA, MOAP1, MORC1, MORC2, MORC3, MORC4, MORF4L1, MORF4L2, MOV10, MOV10L1, MPG, MPHOSPH8, MRE11, MRPL44, MRPS11, MRPS21, MRPS26, MRPS30, MRPS31, MRPS33, MRPS34, MRPS35, MRPS9, MSH2, MSH3, MSH4, MSH5, MSH6, MSX1, MTA1, MTA2, MTOR, MTRR, MUC1, MUC12, MUC13, MUC15, MUC16, MUC17, MUC19, MUS81, MUTYH, MYBBP1A, MYC, MYCBP, MYCBP2, MYCBPAP, MYCL, MYCN, MYCT1, MYO18A, MYO6, N4BP2, N4BP2L1, N4BP2L2, NABP1, NABP2, NACC2, NAP1L1, NASP, NBN, NCBP1, NCBP2, NCOA6, NDFIP1, NDRG1, NEIL1, NEIL2, NEIL3, NEK1, NEK10, NEK11, NEK4, NEK6, NEXMIF, NF2, NFATC2, NFATC2IP, NFATC4, NFIA, NFIB, NFIC, NFIL3, NFIX, NFKBID, NFRKB, NHEJ1, NIFK, NIPBL, NKX3-1, NME1, NME1-NME2, NMNAT1, NOCT, NOL8, NOL9, NONO, NOP14, NOX4, NPAS2, NPLOC4, NPM1, NPM2, NPPC, NRGN, NSD2, NSD3, NSMCE1, NSMCE2, NSMCE3, NSMCE4A, NT5E, NT5M, NTHL1, NUAK1, NUDT1, NUDT10, NUDT11, NUDT12, NUDT13, NUDT14, NUDT15, NUDT16, NUDT16L1, NUDT17, NUDT18, NUDT19, NUGGC, NUP98, NUPR1, NUPR2, NYAP1, NYNRIN, OAS1, OAS3, OBI1, OGA, OGG1, OLIG1, OLIG3, ORC1, ORC2, ORC3, ORC4, ORC5, ORC6, OSGIN1, OTOP1, OTUB1, PAK3, PALB2, PAN2, PAN3, PAPOLB, PAPOLG, PARG, PARM1, PARN, PARP1, PARP10, PARP11, PARP12, PARP14, PARP15, PARP16, PARP2, PARP3, PARP4, PARP9, PARPBP, PAXIP1, PAXX, PCBP4, PCF11, PCLAF, PCNA, PDE12, PDGFA, PDGFB, PDGFC, PDGFRA, PDGFRB, PDS5A, PEA15, PEDS1-UBE2V1, PELO, PGAP1, PGAP2, PHB1, PHB2, PHF1, PHF10, PHF11, PHF12, PHF13, PHF14, PHF19, PHLDA3, PIAS4, PICK1, PID1, PIDD1, PIF1, PIK3CA, PIK3R1, PINX1, PIWIL2, PIWIL3, PIWIL4, PLA2G1B, PLA2R1, PLAAT1, PLAAT2, PLAAT5, PLD6, PLK1, PLK3, PLK5, PMAIP1, PML, PMS1, PMS2, PNKP, PNPT1, PNRC2, POLA1, POLA2, POLB, POLD1, POLD2, POLD3, POLD4, POLE, POLE2, POLE3, POLE4, POLG, POLG2, POLH, POLI, POLK, POLL, POLM, POLN, POLQ, POLR2A, POLR2B, POLR2C, POLR2D, POLR2E, POLR2F, POLR2G, POLR2H, POLR2I, POLR2J2, POLR2J3, POLR2K, POLR2L, POP1, POP4, POP5, POP7, POT1, PPARG, PPARGC1A, PPARGC1B, PPIA, PPIL2, PPIL3, PPIL4, PPIL6, PPP1R15A, PPP1R8, PPP2CA, PPP2R1A, PPP2R5C, PPP4C, PPP4R2, PPP5C, PRDM1, PRDM10, PRDM11, PRDM12, PRDM13, PRDM14, PRDM15, PRDM16, PRDM9, PRIM1, PRIM2, PRIMPOL, PRKCD, PRKCG, PRKD2, PRKDC, PRMT5, PRMT6, PRMT7, PRPF19, PRPSAP1, PRPSAP2, PSEN1, PSMA1, PSMA2, PSMA3, PSMA4, PSMA5, PSMA6, PSMA7, PSMA8, PSMB1, PSMB10, PSMB11, PSMB2, PSMB3, PSMB4, PSMB5, PSMB6, PSMB7, PSMB8, PSMB9, PSMC1, PSMC2, PSMC3, PSMC3IP, PSMC4, PSMC5, PSMC6, PSMD1, PSMD10, PSMD11, PSMD12, PSMD13, PSMD14, PSMD2, PSMD3, PSMD4, PSMD5, PSMD6, PSMD7, PSMD8, PSMD9, PSME1, PSME2, PSME3, PSME4, PSMF1, PSMG1, PTGES3, PTGES3L, PTGES3L-AARSD1, PTK2, PTK2B, PTMS, PTPN1, PTPN11, PTPN12, PTPN13, PTPN14, PTPN18, PTPRA, PTPRB, PTPRC, PTPRCAP, PTPRD, PTPRE, PTPRF, PTPRG, PTPRH, PTPRJ, PTPRK, PTPRM, PTPRN, PTPRN2, PTPRO, PTPRQ, PTPRR, PTPRS, PTPRT, PTPRU, PTPRZ1, PTTG1, PTTG1IP, PURA, PWWP3B, PXDNL, PYCARD, RAD1, RAD17, RAD18, RAD21, RAD21L1, RAD23A, RAD23B, RAD50, RAD51, RAD51AP1, RAD51AP2, RAD51B, RAD51C, RAD51D, RAD52, RAD54B, RAD54L, RAD54L2, RAD9A, RAD9B, RAG1, RAG2, RAN, RANBP1, RANBP10, RANBP17, RANBP2, RANBP3, RANBP3L, RANBP6, RANBP9, RANGAP1, RANGRF, RASSF1, RBBP4, RBBP5, RBBP7, RBBP8, RBBP8NL, RBM14, RBM14-RBM4, RBM38, RBMS1, RBPJ, RBPJL, RBPMS2, RBX1, RCHY1, RCL1, RDM1, REC114, REC8, RECQL, RECQL4, RECQL5, REPIN1, REV1, REV3L, REXO1, REXO2, REXO4, RFC1, RFC2, RFC3, RFC4, RFC5, RFWD3, RGCC, RGN, RHNO1, RIDA, RIF1, RIGI, RINT1, RLF, RMI1, RMI2, RMND1, RNASE1, RNASE10, RNASE11, RNASE12, RNASE13, RNASE2, RNASE3, RNASE4, RNASE6, RNASE7, RNASE8, RNASE9, RNASEH1, RNASEH2A, RNASEH2B, RNASEK, RNASEL, RNASET2, RNF168, RNF169, RNF2, RNF20, RNF207, RNF208, RNF212, RNF213, RNF214, RNF215, RNF216, RNF217, RNF220, RNF222, RNF223, RNF224, RNF24, RNF25, RNF26, RNF8, RNH1, RPA1, RPA2, RPA3, RPA4, RPAIN, RPP14, RPP21, RPP25, RPP25L, RPP30, RPP38, RPP40, RPS21, RPS27A, RPS27L, RPS3, RPS3A, RPS6KA6, RPSA, RRM1, RRM2, RRM2B, RRS1, RTEL1, RUVBL1, RUVBL2, S100A11, SAPCD1, SAPCD2, SCAND3, SENP2, SERPINF2, SESN1, SESN2, SET, SETBP1, SETD1A, SETD1B, SETD2, SETD3, SETD4, SETD5, SETD6, SETD7, SETD9, SETDB1, SETDB2, SETMAR, SETX, SFN, SFPQ, SFR1, SFRP2, SGK1, SH2B1, SHC1, SHISA5, SHPRH, SIN3A, SIRT1, SIRT4, SIRT6, SKIL, SLBP, SLC25A33, SLC30A9, SLC50A1, SLX1A, SLX4, SLX4IP, SMARCA1, SMARCA5, SMARCAD1, SMARCAL1, SMARCB1, SMC1A, SMC3, SMC5, SMC6, SMG1, SMG6, SMUG1, SMYD2, SNAI1, SNAI2, SNAPC1, SNAPC2, SNAPC3, SNAPC4, SNAPC5, SND1, SNRPA1, SNW1, SOX4, SP100, SPARCL1, SPATA18, SPATA22, SPDYA, SPI1, SPIDR, SPO11, SPRED1, SPRED2, SPRTN, SRGN, SRPK1, SRRM1, SRRM2, SSBP1, SSRP1, ST20-MTHFS, STAG2, STAT6, STK10, STK11, STK11IP, STK16, STK17A, STK17B, STK24, STK25, STMND1, STN1, STOML2, STOX1, STRA8, STUB1, STXBP4, SUCNR1, SUMO1, SUPT16H, SUPT5H, SUPT6H, SUPV3L1, SUSD6, SUV39H1, SWAP70, SWI5, SWSAP1, SYAP1, SYCE3, SYCP1, SYCP3, SYF2, TAF1, TAF10, TAF11, TAF12, TAF13, TAF15, TAF1A, TAF1B, TAF1C, TAF1D, TAF1L, TAF9, TAF9B, TANGO2, TANGO6, TAOK1, TAOK2, TAOK3, TATDN1, TATDN2, TATDN3, TBX21, TCEA1, TCF3, TCF7, TCF7L1, TCF7L2, TDG, TDP1, TDP2, TDRD1, TDRD10, TDRD12, TDRD15, TDRD5, TDRD9, TDRKH, TEFM, TENT4A, TENT4B, TEP1, TERB1, TERF1, TERF2, TERF2IP, TERT, TET1, TET2, TET3, TEX11, TEX12, TEX15, TFAM, TFAP4, TFDP3, TFPT, TGFB1, TGFB1I1, TGFB3, THAP9, THOC1, THOC5, TICRR, TIGAR, TIMELESS, TIMMDC1, TINF2, TIPE1, TIPE2, TIPE3, TIPIN, TIPRL, TK1, TK2, TLK1, TLK2, TMBIM6, TMEM109, TMEM161A, TMEM161B, TNF, TNFAIP1, TNFAIP2, TNFAIP3, TNFAIP6, TNFAIP8, TNFAIP8L2-SCNM1, TNFRSF10A, TNFRSF10B, TNFRSF10C, TNFRSF10D, TNFRSF11A, TNFRSF11B, TNFRSF12A, TNFRSF13B, TNFRSF13C, TNFRSF14, TNFRSF17, TNFRSF18, TNFRSF19, TNFRSF1A, TNFRSF1B, TNFRSF21, TNFRSF25, TNFRSF4, TNFRSF6B, TNFRSF8, TNFRSF9, TNFSF10, TNFSF11, TNFSF12, TNFSF12-TNFSF13, TNFSF13, TNFSF13B, TNFSF14, TNFSF15, TNFSF18, TNFSF4, TNFSF8, TNFSF9, TNKS, TNKS2, TNP1, TOM1L1, TONSL, TOP1, TOP1MT, TOP2A, TOP2B, TOP3A, TOP3B, TOPBP1, TOPORS, TP53, TP53AIP1, TP53BP1, TP53BP2, TP53I11, TP53I13, TP53I3, TP53INP1, TP53INP2, TP53RK, TP53TG3C, TP53TG5, TP63, TP73, TPR, TPRA1, TPRG1, TPRG1L, TPRKB, TPRN, TPRX1, TPT1, TRANK1, TRDMT1, TREX1, TREX2, TRIAP1, TRIM25, TRIM28, TRIM32, TRIM39-RPP21, TRIP12, TRIP13, TRPA1, TRRAP, TSEN15, TSEN2, TSEN34, TSEN54, TSN, TSNARE1, TSNAX, TSNAXIP1, TSPAN2, TSPAN3, TSPAN31, TSPAN32, TSPAN33, TSPYL2, TSSK6, TTC5, TTF1, TUBA1A, TUBA1B, TUBA1C, TUBB, TUBB1, TUBB2A, TUBB2B, TUBB3, TUBB4A, TUBB4B, TUBB6, TUBB8, TUT1, TWIST1, TYMP, TYSND1, UBA1, UBA52, UBA7, UBB, UBC, UBE2A, UBE2B, UBE2D3, UBE2E2, UBE2L6, UBE2N, UBE2NL, UBE2T, UBE2U, UBE2V1, UBE2V2, UBE2W, UBR5, UBXN8, UCHL5, UCN, UCN2, UCN3, UFD1, UHRF1, UHRF2, UIMC1, UNG, UPF1, USB1, USP1, USP10, USP11, USP12, USP13, USP14, USP15, USP16, USP18, USP19, USP28, USP3, USP30, USP31, USP32, USP33, USP34, USP35, USP36, USP37, USP38, USP39, USP43, USP47, USP7, UTP20, UVRAG, UVSSA, VANGL1, VANGL2, VAPB, VAV3, VCP, VCPIP1, VCPKMT, VEGFA, VEGFB, VEGFC, VKORC1, VKORC1L1, VPS50, VRTN, WAC, WAPL, WDR33, WDR48, WHR1, WIZ, WNT1, WNT10A, WNT10B, WNT11, WNT16, WRAP53, WRN, WRNIP1, XAB2, XIAP, XPA, XPC, XRCC1, XRCC2, XRCC3, XRCC4, XRCC5, XRCC6, XRN1, XRN2, XTBD1, YAP1, YJU2B, YLPM1, YY1, YY1AP1, ZBTB32, ZBTB4, ZBTB40, ZBTB41, ZBTB42, ZBTB43, ZBTB44, ZBTB45, ZBTB46, ZBTB47, ZBTB48, ZBTB49, ZC3H12A, ZC3H12B, ZC3H12C, ZC3H12D, ZFP57, ZFYVE26, ZMAT3, ZNF2, ZNF20, ZNF200, ZNF202, ZNF205, ZNF207, ZNF208, ZNF211, ZNF212, ZNF213, ZNF214, ZNF215, ZNF217, ZNF219, ZNF22, ZNF221, ZNF222, ZNF223, ZNF224, ZNF225, ZNF226, ZNF227, ZNF229, ZNF23, ZNF230, ZNF232, ZNF233, ZNF234, ZNF235, ZNF236, ZNF239, ZNF24, ZNF248, ZNF25, ZNF250, ZNF251, ZNF253, ZNF254, ZNF256, ZNF257, ZNF26, ZNF260, ZNF263, ZNF264, ZNF266, ZNF267, ZNF268, ZNF273, ZNF274, ZNF275, ZNF276, ZNF277, ZNF28, ZNF280A, ZNF280B, ZNF280C, ZNF280D, ZNF281, ZNF282, ZNF283, ZNF284, ZNF285, ZNF286A, ZNF287, ZNF292, ZNF296, ZNF385A, ZNF830, ZNF91, ZNF93, ZPR1, ZRANB1, ZRANB2, ZRANB3, ZSWIM7
Column: 41467_2020_15845_MOESM1_ESM.xlsx-GUIDES-Unnamed_1
Caption: with a GFP sequence template that converts BFP to GFP upon successful HR8 (Fig. **1a**)  Supplementary Dataset 1

Paper: PMC7193628 (part 2 of 4)
